Paper: PMC8806583
Source: Rummagene, which extracts columns of genes from supplementary tables. Genes are given as human symbols even where the study used another organism, and not in the table's order.

Column: KBIE_12_1935401.nxml--Gene_symbol
Caption: We further identified the top-ten Hub genes evaluated by connectivity in the PPI network (**Table 6**)  Top ten co-genes genes (hub genes) with highest connectivitiesRPS27ACYCSMRPL13RPL9RPS15ARPS24RPS23PSMA4HINT1NDUFA4
Genes (77): ACADM ACTR6 AGL AK6 AKR1C3 ANKRD49 ANP32E ANXA1 ANXA3 ATAD2B ATG5 ATP5F1C ATP5MJ ATP5PB ATP5PO ATP6V1C1 ATP6V1D BCL2A1 BIRC2 C4orf46 CAPZA1 CAPZA2 CASP3 CCDC91 CCNC CCT2 CD2AP CD69 CD86 CEBPZ CEP57 CHD9 CHMP5 CKS2 CLEC2B CLEC4A CNIH4 COMMD8 COPS2 COPS4 COX7A2 COX7C CSNK1G3 CSTA CYCS CYP1B1 DBI DCUN1D1 DDX50 DDX60 DNAJA1 DNAJC15 DPM1 DYNLT3 EIF3E EMC2 ERGIC2 EVI2A FPGT GALNT1 GLRX GMFB GNAI3 GPR65 GTF2B GTF2H5 GZMA HAT1 HINT1 HLTF HMGB1 HNMT HPR RLIG1 SHLD2 TLN1 ZFP36L1

Column: KBIE_12_1935401.nxml--Gene_symbol_1
Genes (77): COXFA4 HSP90AA1 HSPE1-MOB4 IFIT1 IFIT5 IL6ST IMPA1 ITGAV JAK2 KLRB1 KLRF1 KTN1 LAMTOR3 LPAR6 LRRC40 LSM5 LY96 MBNL1 MBNL2 MCTS1 MDH1 MED21 MRPL13 MRPL15 MRPL3 MRPL42 MS4A4A MTHFD2 MYBL1 MYL6 NAA15 NAB1 NAT1 NDUFA1 NDUFA5 NDUFA6 NDUFB2 NOC3L NRG1 NSA2 NUCB2 NUP58 NXT2 OXR1 PDCD10 PEX2 PFDN5 PHIP PIGK PIK3R1 PMAIP1 PNRC2 POLR2K POT1 PPA2 PPIG PRKACB PRORP PRPF18 PSMA2 PSMA3 PSMA4 PSMC6 PSMD10 PTP4A1 PTPN4 PYROXD1 RB1CC1 RBM39 RCN2 RDX RPA3 RPAP3 RPL10 RPL17 RPL21 RPL27

Column: KBIE_12_1935401.nxml--Gene_symbol_2
Genes (71): MTREX RPL31 RPL34 RPL36A RPL36AL RPL39 RPL41 RPL7 RPL9 RPS15A RPS17 RPS23 RPS24 RPS27A RPS27L RPS7 RSL24D1 RWDD1 SAMD9 SAR1B SEC62 SH2D1A SLC30A1 SMC4 SNRPD2 SNRPG SNX4 SRP19 SRP72 SSB STAG2 STX7 SUB1 SUCLA2 SUZ12 SYNCRIP TAF7 TAX1BP1 TBC1D15 TFEC THAP12 TMCO1 TMEM126B TMEM135 TMF1 TMX1 TNFAIP6 TNFSF10 TRAT1 TRIM23 TTC33 TWF1 TXNDC9 UCHL3 UFL1 UQCRB UQCRH UQCRQ USP1 USP16 VAMP7 ZBED5 ZC3H15 ZCCHC10 ZNF22 ZNF267 ZNF292 ZNF654 ZNF83 ZNHIT3 ZZZ3

Column: KBIE_12_1935401.nxml--Name
Genes (10): COXFA4 CYCS HINT1 MRPL13 PSMA4 RPL9 RPS15A RPS23 RPS24 RPS27A
